Source: Rummagene, which extracts columns of genes from supplementary tables. Genes are given as human symbols even where the study used another organism, and not in the table's order.

Genes (609): CNTNAP2, MYL9, TMEM128, GABPA, RNF7, STK39, PAG1, DHFR, COL22A1, RAB6B, EIF1AX, RNF13, KDM5A, COLGALT2, GGH, PGAP1, PITPNC1, TFPI, HNRNPA2B1, FEZ1, ZFYVE16, ARSB, DMTF1, ZC3HAV1, GPC3, SCRG1, SMC3, MEAF6, LCOR, STRN3, ANKRD50, FUT8, PYGL, DHTKD1, RPRD1A, MYADM, TSPAN12, MAF, EWSR1, H4C3, PIEZO1, THY1, SSR1, PLP1, KIF2C, TRIM9, NAP1L2, TMSB15A, CNOT8, TRIL, CEP170, NAA50, FMR1, ARMCX2, UBA2, DOCK10, RTN4, POU3F3, TCEAL9, RING1, ITGB8, SGTB, TRIM71, EID1, CPSF1, TTYH1, RAB3GAP2, USP33, HTRA1, KIFBP, RRM2, ZIC2, IGF1R, TWF1, CBR1, CA12, NUP37, GAR1, RAB13, SH3GLB1, HOMER1, CPSF6, CDKN1B, PRKDC, SALL3, CDK8, ANO6, STK26, ALPL, PDE3B, PSMD1, LUZP2, INSIG1, PXMP2, GSTM3, GUCY1B1, AASS, EFHD1, LGALS1, ZNF385B, RASA1, RNF6, EMX2, EIF2AK4, CREB5, CTDSPL, SOX6, STC2, TBC1D9, RFC5, PAQR3, FXYD6, NAV3, GDF15, FZD3, IFT80, TOP2A, SLAIN1, TMEM131, CSNK1G3, ARX, CCNA2, CDKN2C, CENPA, SIKE1, FZD10, MBIP, TTK, PCDHB15, STAU2, NEDD4L, ZIC3, AURKB, CD276, SLITRK2, FOS, GPT2, SCUBE3, PBX3, TENT2, FRZB, SELENOW, DZIP1, FHOD3, FEZF2, ATAD2, SYNM, NUF2, EPB41, NLGN3, ARID4B, LSM6, BLOC1S6, SORBS2, SUDS3, TNFRSF19, HES4, TRIM22, FRAS1, NOP58, PLRG1, CAMK1D, TRPS1, SPINK5, LPAR4, PARP6, EGR2, KANK1, GPD2, MEX3B, NHSL1, GABARAPL2, IAH1, RFK, KIF3A, PTPRZ1, PNPLA8, HEATR5A, MARK1, EFNB2, COL18A1, GRIP1, CLINT1, ARHGEF6, TMEM170B, CKS1B, LIX1, PIP4P2, RBL2, FRMD6, ZNF423, SOX9, MMP14, MECOM, SKA2, ANKLE2, CCDC90B, EN2, ARFGAP3, CISD1, SACK1D, HMMR, SCG2, NR2E1, WNT5B, TRA2A, ATG12, RAB31, PNMA1, EGR1, E2F7, GPX8, DHX36, FSCN1, DTL, FKBP5, PPIG, SACM1L, UBE2T, CETN3, POU3F2, VRK1, PPA2, ZNF217, P3H2, PPIL4, TMEM51, CTNNBIP1, ETNK1, MAD2L1, LTBP1, FAM107A, DPP6, TRIM41, FTH1, MCM10, WDR11, TOB1, WSCD1, GINS2, LITAF, RBMS1, SEC24B, CENPN, SPOCK1, ARL6IP1, NET1, SLC25A33, NKAIN4, LRP2, PIMREG, FANCI, CBX2, PMP2, DACH1, GYG2, BCKDHB, ATP2B4, HNRNPH2, SMC5, MDGA2, TPBG, ABCE1, NDRG2, LIPA, PATZ1, GPRC5B, NOL7, MCM6, BST2, OGT, ADGRL2, ZNF710, ZC2HC1A, BAZ1A, RECQL, BCAN, RNASEH2A, MMD, KLHL24, THRAP3, DNAJB5, GOLPH3, SMOC1, BMPR1A, PTBP2, PMAIP1, ZFHX3, FUBP3, SRGAP2, MOXD1, PSMD12, TPD52L1, SPART, ARMCX1, ZNF503, RNF4, FAT4, RANGAP1, RGMA, DNAJC4, EPHA3, PPM1B, LAMB1, MAML2, CACHD1, H1-0, YTHDC2, UBA1, LYPD1, PCLAF, CCNB1, FASTKD1, PLAG1, SDC3, BBS2, WASF1, API5, GSN, PSAT1, ALCAM, LFNG, SLC6A1, RBPMS2, PHC2, GIPC1, VEZT, DCAF16, PHF6, HPCAL1, EGR3, SFT2D3, CKAP2, ZBED4, DLL1, DYNC1I2, RAB10, GAS1, ZBTB18, RIMS3, DDX39A, TSNAX, SEMA5B, TWSG1, KLHL9, HNRNPD, SENP6, MARCKS, PFDN4, DAB1, ACBD5, B4GALT6, IER2, CD82, KLF10, COL4A1, MICU2, NRARP, IFT81, NQO2, HERPUD2, FAM171B, DCT, SNAP29, ZWINT, PLCB1, PTGR1, CYP51A1, HPS3, EPHA7, DAZAP2, CENPH, AHNAK, PIK3C2A, SLC71A2, UQCRB, DTX4, HECTD2, IDI1, DHX33, TRIM28, SAR1A, HMGCS1, NWD2, NUSAP1, CBL, APLP1, ZIC4, GRM3, SMARCC2, ARHGAP12, SPON1, VPS26A, GPR155, GLYR1, CDC6, ZDHHC2, CCAR1, DOCK11, TNFRSF10D, TNC, MTIF2, CHD6, YEATS4, RNF5, UBE2A, ID4, WIPF1, ASF1A, FUT9, NUP58, CNMD, SBNO1, PRKCA, PHLDB2, ABCD3, HES5, ST3GAL5, MCM4, CCNC, DOCK1, GOLM2, PRCP, U2AF2, IRX2, CCNG2, MAP4, PBRM1, PAX6, AKAP7, CTBP1, WDR75, TMED7, PCMTD1, TACC2, ENPP2, RAB6A, SDK2, EYA2, CHST11, IPO5, IGF2BP2, MYO5A, FABP7, GNG5, TNFRSF21, SH3BGRL3, ZC3H4, OIP5, XYLT1, MRPL50, TAF2, CIAO2A, RRAS2, CAP2, HNRNPH1, NECTIN3, MAP4K4, MT2A, LARGE1, GABBR2, HDGF, FBXO16, STARD3, PAQR8, STAG2, RACGAP1, ZNF436, TM9SF4, TCF12, PM20D2, GINS1, ISYNA1, GALNT12, CDCA5, DGCR2, CYTH2, BASP1, G3BP2, PPT1, CCNJ, ZBTB44, CACNB2, NOS2, EGF, EMC2, PLTP, SLC1A4, SALL1, MTSS1, OPCML, ISL1, COL4A6, TRIB3, DSC2, ITPRID2, POLE2, BOC, PEG10, ACYP1, CEMIP2, VAV3, MYO5C, KLHL23, GLS, REC8, CMTM4, EZH2, ASPM, EIF3A, CDK1, CMIP, HS6ST1, SOCS4, EIF5B, ATF2, BAZ2A, FGFR3, PGM2L1, ANAPC1, BTAF1, HS2ST1, ACKR3, MEIS2, UTP11, TIMP3, STXBP3, TMEM126A, TMEM14C, NRXN3, SNCAIP, TMEM60, S100A4, RFX4, SOS2, RNF182, PLPP3, LGALS3BP, DCTD, PSPC1, FBRSL1, NT5DC2, ADAMTS3, UNG, MAGT1, FOXM1, CD200, AFDN, ZNF117, GABRB3, ASAP1, TRIB1, KLHDC8B, CKAP5, LIMS1, CAST, GPC6, CADM2, ANXA2, ARID1B, CSPG5, CDON, MED4, SATB1, GLI3, S100A6, LIMCH1, ZBTB46, SLC10A4, MKI67, COL11A1, ZEB2, PPTC7, TMSB4X, CELF2, SHISA2, VASH2, HMGB3, PTPN13, OLIG1, UBE2N, GLTP, RP2, ATG3, PPP2CB, LNPK, CCNG1, PDP1, UBE2C, SFRP1, TGIF1, VPS37B, KIF23, CFAP36, PDGFRA, PPP2R1A, NCALD, TPST2, MAP4K5, STAT5B, CHST3, VPS13B, C1QL1, NCAN, AP1AR, TCF3, PCDH10, MEGF10, OSBPL8
Column: ncomms7500-s3.xlsx-Supplementary_Table3-Supplementary_Data_2_HES5_vs_HES5-_expression_intensity_ratios_during_NSC_progression
Caption: Supplementary Data 2HES5+ vs. HES5- expression intensity ratios during NSC progression. Genes whose expression is overrepresented in HES5+ cells compared to HES5- cells at the different stages are shown. The intensity level of each gene in ES cells was subtracted from all values prior to ratio calculation

Genes (176): SLC22A23, SYP, NHLH1, RBM47, PAPPA, GRM3, PCDHB5, COL1A2, BASP1, STK38, DCLK1, NSG1, ZIC3, OLIG2, SYNPR, NOX4, ANXA11, FBN2, FSTL5, TMEM178A, KCNH2, TMEM163, PCDH9, TMEM158, THBS1, CAMK2N1, EYA2, DPP6, EPB41L3, LHFPL6, PDZRN3, ANKRD1, CREB5, SLC6A1, SOX8, DCX, MTCL1, PTX3, SPINK5, NXPH1, MAP6, ROBO2, RSPO3, ST6GAL1, NR3C1, EOMES, SLC7A8, SCN3A, TNFRSF10D, ID3, ACTA2, BMP4, NID2, CDKN1C, GAP43, PARM1, INA, ACSS1, IGFBPL1, PHACTR2, HMGA2, ANK2, PNMA2, DNER, TMEM170B, CHST7, GRIA1, BCHE, BAALC, FBXL16, CNTN2, GFRA1, CHL1, SLIT1, SORBS1, IRX5, ST8SIA4, FLNC, SIN3B, CADM1, TUBA1C, PRAG1, SLC1A2, KIF1A, EBF1, TNFRSF19, NEUROD1, LGALS3, DDIT4, EBF3, RTN1, CHN2, COL3A1, NEBL, GRIA2, TNNT1, LRRN3, IMMP2L, OLFM1, NEFM, TFPI, YPEL3, CBLB, CALB1, KLHL4, PI15, A2M, TFAP2B, TMOD2, CADM2, MYLK, SEMA3C, ANK3, NELL2, MAMDC2, LAMB1, SYT4, RIPOR2, NPTX2, LHX1, NFIA, BCL11A, IGF2BP1, NRCAM, MFAP2, NSG2, GREM1, SLC6A8, AMER2, KLHL35, CRABP1, GDF15, APC, TCEAL7, OCIAD2, GLB1L2, SLC6A6, ELOVL2, PCDH8, NCAN, NFASC, BBS9, GABRB3, ONECUT2, DDB2, ANXA3, CTNND2, FIGNL2, TAGLN3, CADPS, SCG3, EN2, ANOS1, S100A4, KRT8, TMEFF2, TNC, STMN3, CD9, ST18, KIF21B, TMT1A, FST, P3H2, CLASP2, PTPRN2, FNDC5, NHLH2, PHLDA1, PAK1, ANXA1, NEFL, SLC17A6, GABBR2, ZEB2, DCN
Column: ncomms7500-s4.xlsx-MinusSpecific_filteredGenes-Supplementary_Data_3_HES5-_vs_HES5_expression_intensity_ratios_during_NSC_progression
Caption: Supplementary Data 3HES5- vs. HES5+ expression intensity ratios during NSC progression. Genes whose expression is overrepresented in HES5- cells compared to HES5+ cells at the different stages are shown. The intensity level of each gene in ES cells was subtracted from all values prior to ratio calculation

Genes (481): ANXA2, CRABP1, CDH4, PLP2, EPCAM, ADGRB3, IER3, CA12, KCNA2, FAM181B, PAK1, PCYT1B, NR3C1, EGR3, FGF12, DPPA4, LIN28A, PHACTR2, SORL1, ST3GAL5, SIK1, CHN2, CNR1, NFIB, DLK1, RARRES2, WNT5B, VGLL3, KLHL4, ATP9A, MAML2, NWD2, CDKN1C, CTNND2, ID3, DCX, PAPPA, CALB1, TBC1D9, RHOU, HS6ST2, LIFR, PCDHB5, DNER, ARL4C, ISL1, GRIA4, ABTB2, GULP1, FBXO16, LRRN3, TPBG, ADORA2B, SPARCL1, MFAP2, MOXD1, ASCL1, KRT18, EPHA2, CAPN6, EMX2, EBF3, DLX2, TTYH1, CAMK2D, DCT, CHL1, POU3F3, BST2, COLGALT2, SEMA6D, PNMA2, ZFHX4, NKAIN3, MAP7, PREX1, MAF, LPL, ANXA11, SALL3, CDH6, SCG5, AKAP12, PMP22, CPEB2, WLS, SDC3, SCG2, FOXG1, GUCY1B1, NR2F2, MEIS2, IFIT1, PRRX1, DSP, LFNG, LRRC17, PROM1, LGI1, HMGA2, SMARCD3, COBL, KLF12, NCAN, NTM, APC, ZNF503, DACH1, SLC35F1, COL4A5, LPAR1, VSNL1, TCEAL7, TMEFF2, ADGRG1, ZFPM2, DLL1, ZEB1, MT1X, IGFBP5, MTHFD2, KCNJ10, GPR176, GPR160, TTR, FZD2, PRDM16, A2M, EYA2, PRDM14, RBM24, NDP, EPHB1, CADM2, FOSL2, SLC6A1, SLITRK4, IGF2BP1, ARHGEF4, STK26, BMP4, ROBO2, FZD1, NRCAM, SCGB3A2, SORBS2, NOS2, TPD52, ARID5B, OSBPL6, GAS1, ABCC4, TAGLN, MYLK, SCUBE3, FZD5, NEFL, POLR3G, IRX1, LAMA4, STX3, NHLH2, PAG1, FBXL17, ZCCHC24, PRTG, PCDH1, KRT19, NR2E1, SYNM, GPM6A, GAL, ZIC1, MEGF9, IRX5, TNFRSF10D, CACNB2, SLIT2, LYPD1, L1TD1, PLIN2, RAP1GAP2, ANKRD34B, JAG1, ADAMTS3, ZIC4, MBNL2, GDF15, ASIC1, MAP2, SCRG1, SLC1A3, PAX6, NUDT15, STMN4, ENPP2, S100A10, STMN2, AQP4, TENM2, ANK3, TAGLN3, NAV1, PDGFRA, ARG2, TRIM9, TMOD2, NHLH1, BTBD17, BCL11A, DSC2, CCL2, KCNIP1, APCDD1, ITGB8, DLX1, S100A4, SLC10A4, P3H2, GABBR2, PLAGL1, RGS20, RSPO2, TSHZ1, NCAM1, DPP10, ACTC1, OLIG1, FLRT2, SERPINB9, NRP2, RCAN1, ACSS1, FZD10, CORO2B, SCN1A, SETBP1, NIBAN1, GAD1, ANKRD1, DMKN, DIAPH2, LHFPL3, ETS1, OCIAD2, ENO3, SYNPR, MAPK10, MATN2, SLITRK2, ATP1A2, PCDH8, EXD3, PTN, SOBP, SCN3A, CDH1, SP8, OLIG2, EDNRB, ZDBF2, ST18, TSTD1, ABAT, NEUROD1, MGST1, LIN28B, TANC1, GREB1, SYT11, SOX8, PPP1R1C, EIF4EBP1, GREM1, CA2, SHISA2, NSG2, KLHL35, BMPR1B, IFITM1, CXCL14, SCD5, MT1G, LUZP2, THBS1, EPHA3, WSCD1, NLGN3, ITPRID2, MAL2, SDK1, ATIC, KLHDC8A, PCDH10, NOVA1, SPON1, F11R, SALL4, UBE2E2, PMP2, PROS1, SEMA3C, POU5F1, FLNC, PI15, SINHCAF, ADA2, LGALS3, HES5, GPC3, HMGA1, FUT9, FRAT2, DSG2, SEMA5A, MEGF10, BCAN, CYP26A1, COL18A1, CDKN2C, COL4A6, DPP6, NANOG, SCG3, NFIA, TFAP2B, PDPN, ZEB2, FLRT3, ACTA2, ZNF385B, LHX1, TNFRSF19, PTX3, BAALC, SLC6A6, EYA4, NPAS3, S100B, CNTN2, USP44, FRZB, CSPG5, RASSF2, RHOJ, GPR155, ACTA1, CCDC136, TUBA1C, CNMD, CYP26B1, SOX6, MAMDC2, INHBE, GRM3, GNG2, CROT, LRP2, CADPS, SLC4A4, NOX4, DCLK2, NXPH1, BCHE, ST8SIA4, MYCN, CPNE8, EFHD1, KCTD12, RFX4, DCN, GRIA2, RAP1A, ARX, ALKAL2, IVNS1ABP, ST6GALNAC5, TIMP3, TAC3, CYBA, FIBIN, ANOS1, CAMK2N1, SPINT2, DAZL, PLEKHH2, IGFBP3, OTX2, AJUBA, EN2, DUSP1, MTSS1, TRIL, SYT4, CPNE2, IDO1, HAS3, ESRP1, VRTN, DRD4, PLEKHA2, PMEL, PCDHB10, SOX9, PALLD, ID1, BAMBI, ELOVL2, SFRP2, NFASC, NT5E, RUFY3, ST6GAL1, FNDC5, AMER2, CCDC80, PAX7, CAV1, PTPRN2, CNTNAP2, EBF1, TENT5B, PCP4, HTRA1, HOPX, COL2A1, GLIS3, GLI3, SVIL, ONECUT2, DOCK10, SLC39A14, PID1, SPON2, VAMP8, FBN1, MDGA2, TNNT1, TMEM163, PDLIM1, GSTM3, KCNT2, UGT8, MSI1, EPS8, BEX2, LEFTY1, PDZRN3, CCN2, CXCR4, TRPS1, COL1A2, VASH2, APOLD1, PLTP, ZNF436, CHST11, DOK5, PDE3B, SLITRK3, EPHA4, EPB41L4B, TMEM169, GASK1B, FGF2, KRT8, LHFPL6, ANXA3, NCALD, TNC, TRIM71, SMOC1, FAM13C, LIX1, SYBU, SLC1A2, SLC17A6, NEBL, FSTL5, PCDH9, ZBTB20
Column: ncomms7500-s5.xlsx-kmeans_100_data_new_cluster_sel-Unnamed_1
Caption: Supplementary Data 4Global gene expression cluster analysis for stage specifically expressed genes. Selected trends of global gene expression clustering comprising 496 genes

Paper: PMC4383005
